Gene lists read by software from the paper's tables and supplementary files (Rummagene). Names were converted to human gene symbols, whatever the organism studied; row order is not kept.

Genes (5): TLR4 NLRC4 NOD1 TLR9 TLR5
Column: CDI2011-579650.nxml--PRR
Caption: diseases under discussion. Various molecules act as PRR stimuli in each of these diseases (**Table 1**)  Pattern recognition receptor activating ligands from Salmonella spp. and Helicobacter pyloriTLR1/2/6TLR4TLR5TLR9NLRC4NOD1

Paper: PMC3102448
